Source: Rummagene, which extracts columns of genes from supplementary tables. Genes are given as human symbols even where the study used another organism, and not in the table's order.

Genes (6): CD14 CD19 CD68 FUT4 MRC1 PTPRC
Column: 13023_2020_Article_1607.nxml--Markers
Caption: PH1 patients with NC or KS and PH1 patients without NC or KS (Table **4**)  Number of urinary extracellular vesicles (EVs) derived from activated immune/inflammatory cells of primary hyperoxaluria type 1 patients without and with nephrocalcinosis (NC) or kidney stones (KS)PH1 with NC(n = 6)CD45CD15CD19CD3CD14CD68CD206CD138 + CD319

Paper: PMC7659070
